Paper: PMC4581687 (part 1 of 3)
Source: Rummagene, which extracts columns of genes from supplementary tables. Genes are given as human symbols even where the study used another organism, and not in the table's order.

Column: pone.0139165.s006.xlsx-Cosmic_lung_genes-Gene_Symbol
Caption: genes, while the results for SAM and CoXpress are only 1/1241 and 7/2216, respectively (**S6 Table**)  The compare of detected genes by differential interaction, differential expression and differential co-expression.The overlap with Cosmic gene set was marked with red.(XLSX)  Click here for additional data file
Genes (33): ERBB2, NFE2L2, SMARCA4, KDR, SDC4, CD74, RAD21, TPM3, EML4, MAP2K1, TFG, RB1, MYCL, KRAS, EGFR, WDCP, SLC34A2, MAP2K2, EZR, TP53, SOX2, BAP1, BRAF, FGFR2, LRIG3, ROS1, NKX2-1, AKT1, STK11, ALK, RET, KIF5B, CCDC6

Column: pone.0139165.s006.xlsx-DIGs-Gene_Symbol
Genes (830): SUMO4, SYNPO, RPL5, DPF2, PTPN6, CDKN1A, ATF2, IVL, PARP1, SPARC, HELLS, CRK, THRA, SNRPB, UBB, ACTR3, ELK1, CCNB1, HSPA4, ITGA1, PRKCQ, SP1, SOD2, GRN, ITGAV, RANBP9, CDK8, FGFR1, PSMA2, SKP2, RAB11A, CREBBP, CBL, LGALS1, H4C11, CLPX, PPARG, MED14, TYROBP, RPA3, CASP3, ELSPBP1, ABCA1, TSC2, RBBP7, HABP2, TNFRSF11B, RELA, UBE3A, PTP4A3, PAK1, COL7A1, LAMTOR5, SYT1, MOB4, ARRB2, BLNK, THBS2, CANX, CHEK1, EXOC2, HNRNPD, NECAB2, PAX6, BUB3, RPP38, SUV39H1, PRKCI, PKD1, CHUK, MCM6, SENP2, LCK, RING1, BMPR1B, UBE2H, MDM4, AXIN1, TSC22D3, TNIK, S100A8, VIM, MIF, EEF1A1, NUDT21, ASH2L, DLG3, NRBF2, SVIL, U2AF1, PRPF8, FZD4, ARPC2, TAF9, SMAD4, LDB3, RBX1, SERPINE2, IFNGR1, PRKG1, CD44, EGFR, GPRASP1, TRIM28, CASP9, DOK2, CDH1, REV3L, NUCLEOLIN, MKI67, MYBBP1A, CBX8, PRRC2B, ITGB5, CBX1, DISC1, HCK, CDK1, HCLS1, GSTZ1, PIAS2, EXO1, TSHR, TOP2A, SMAD3, TTF2, KAT2B, STAT5A, MAP3K8, FAS, AP1B1, YWHAB, WNK1, PSMD12, BCL6, CTSL, XRCC4, TFCP2, ADAM10, CLNS1A, MYOG, PSMC4, CSF2RB, POLR2B, SREBF2, FBL, CPVL, PSMD14, COL2A1, SEC61B, CBFA2T2, HMMR, RAC2, DNMT1, IKBKE, PKNOX2, MYC, RPS7, PSMA7, FUS, CALM3, MSN, GNAI1, ANXA2, WBP11, MCM3, MCM7, BCR, PSMC3, SLA, ETV1, PHLDA1, TSC22D1, GRIN1, PRKAR1A, PPARA, TMED2, CBX6, MCM2, CCDC90B, PPP5C, PTPN1, NCKAP1, CTSB, SYNCRIP, TLR4, MAPKAPK5, LSM7, CASP8, FGR, SF3B2, CCNE1, LMO3, CCND1, EPAS1, CDT1, BAIAP2, PPP2CB, IL6R, LEF1, RIMS1, TXNIP, MTNR1B, TSNAX, MET, ANK3, DRAP1, GNAS, TBL1X, KRT8, RXRA, BOP1, PPM1G, CHEK2, ATN1, TRAF6, UBE2I, PSEN1, GEMIN6, DERL2, STRN4, CD79A, CSE1L, CEP76, SMAD2, MAPK8, MSH6, WT1, RACGAP1, COPB2, VAV2, POLA1, EVPL, STC2, PTPRC, LMNB1, FHL2, UBE2D4, MAP3K4, SPTA1, TK1, SUMO1, LGALS3BP, H3C7, CD9, IGF1R, COL1A1, SOCS5, PLCG2, STAT3, HIF1A, ARL3, PTPRF, MEIS1, EIF2AK2, GABARAPL2, COL4A1, EPB42, MED9, ILK, EP300, MAPK1, SMARCA2, STAT6, UBE2D2, ARHGEF6, ZBTB16, FANCC, RGS2, PSPH, PRKCA, GNAI2, NIF3L1, ASF1B, TBPL1, ITGAX, HSPE1, LRIF1, GPSM2, PRMT1, POLD1, ALDOA, KIT, PSME3, TUBA1B, DAB2, NMI, GCN1, PAX3, ANAPC5, HLA-G, CENPF, PPP2R2B, RBL2, CTSD, FCHSD2, TRAF2, UCHL5, CCR5, CNKSR1, PTTG1, CHAF1A, H3-4, SH2D2A, LDOC1, MAPK8IP2, SH3BP5, TP53, TRADD, NFYA, IGFBP3, DRD3, ACTB, TTR, MYO15B, PABPC1, ACAN, ELOB, NIPSNAP2, BAG6, COPS6, RTCA, PTK2, SERPINF2, SHBG, VAV1, SOX10, KRT7, PHLDA3, CAD, CD48, NDC80, NFKB1, BCL10, DYNLL1, ETF1, CDC25C, RRBP1, TBC1D17, ZNF207, STRAP, UPF2, MCM4, H2AX, ACP1, POLR2D, USP32, HRAS, AP2B1, TOP1, TERF2IP, TDG, SIRT1, POLE, CASP6, LTBR, PIN1, DCN, CD19, HIP1, KPNB1, FYN, BCAR3, GDF9, DNMT3B, CDC20, PLK1, MDM2, NCAM1, FLNA, RPLP0, UBQLN4, MAP2K1, CEBPA, RUVBL1, HNF4A, GRK2, SMAD1, PPFIA2, PTPN11, IL4R, SRRM2, SMARCA4, SUPT16H, HSPA8, SF3A2, LTA, AATF, CKS1B, BRCA1, EZH2, RAC3, PLCG1, BRMS1, DSTN, EXOSC8, HSPA1A, SYN1, XRCC5, CXCR4, MAP3K3, PCNA, MAP2, PFN2, NR5A1, NCK1, EWSR1, TRIP4, PJA2, KAT5, ITGB1, COL1A2, SSRP1, DNMBP, LRP1, TAF10, BMX, RAD51, MDFI, BMPR1A, FEN1, PALLD, WAS, DDX3X, PRKCD, IRF1, NCOA1, MAGI1, RALGDS, CCDC33, PTBP1, RAB8A, PLK4, MFAP2, IRS2, JUND, RARA, TGFB1I1, PNRC1, MRPS16, REL, MAPK8IP3, THBS1, FNBP1, FYB1, DNAJC8, BACH2, CCL2, UBC, ECT2, TNFRSF1B, LUC7L2, E2F1, TRAF3, PRKN, TP73, DDX56, GRB2, PTPRH, PRIM1, SUMO2, DNAJC9, COL4A3, FBLN1, RPS27A, DDX5, PLG, GLB1, USP7, TPD52, SASH1, PATZ1, APC, KRT1, CBX7, PPP2CA, MAGEB2, SLC25A22, PLAT, AP1M2, NAA38, IL6ST, PSMD1, BUB1B, EHMT2, BIRC5, CHAF1B, CALM1, EXOSC7, EXOSC4, IPO4, NR3C1, GAS7, TCEA2, MAPT, CFLAR, HSPB2, MYH9, CTTN, BIK, GC, VAMP8, PAK2, CCDC85B, UBE2N, DSG2, ZYX, RYBP, GATA6, PTMA, HSPB1, DLAT, ACTG1, ADAM12, DGKZ, TMPO, ATM, NCBP2, PEBP1, EXOSC10, CTNND1, BTK, CD4, FBLN2, PSMC6, COIL, SMARCC1, MAD2L1, ITCH, IGFBP5, NFKBIA, CSF1R, SFN, BID, MAP1LC3B, FUBP1, OFD1, CD3E, NES, VCL, SNRPD1, IRAK1, CREB1, MYL6, RABIF, CCNA2, DVL3, CLTC, YWHAZ, BMPR2, COL6A1, SYK, SH2D1A, HDAC3, SF3B3, MYO7A, H4C1, DMWD, GTF3C5, MUC1, NR0B1, APOE, PPP2R1A, BRAF, SNCA, CDKN2A, KTN1, HAP1, SGSM2, MED28, LAMA3, CCNT1, PRDX1, MAGED1, PFKP, CCL8, COPS5, KRT14, MMP1, MAGEA6, MGRN1, IL2RB, STAT5B, TUBB, SUZ12, CCR1, NME1, ATF4, FGB, PSMA5, CENPA, USP11, ACVR1, SMURF2, CCT5, AGO1, G3BP2, PSMC2, BCL2, CABIN1, SERPINE1, AURKA, JUN, PLAGL1, GTF3C2, PECAM1, HDAC4, ZFP36, CDK9, ELP1, CUL2, CRKL, TNFRSF1A, USP4, ARRB1, KAT7, GSTK1, WDTC1, EPS15L1, EED, SRRM1, PTK2B, CRH, SNRPG, MEN1, SATB1, CACNA1A, RAB5A, SART1, NCOR2, MSH2, TRIP13, BCL2A1, ZAP70, CLTCL1, RET, NFKBIB, HLA-C, SCARB1, CHD4, DNAJA1, NOS1AP, PSMA3, PRMT5, H3C8, SRPK1, CDKN1B, TYK2, IL7R, IGFBP7, KIF4A, MEF2C, NCOR1, SLC4A1, NRAS, IARS1, FABP5, TUBA4A, AKT1, MCC, MEF2A, KDR, PDCD6IP, ALMS1, MYOD1, CDC25A, FKBP5, TBCD, HLA-A, FTH1, RRAS, SLC25A5, RPL14, FANCA, RHOA, MAPK10, BRCA2, MED31, MYD88, SRC, ANXA1, PSMA1, MAP1LC3C, HOOK2, SELL, XPO1, FKBP4, RB1, CNOT2, CHD3, PRKCB, UBE2E1, WWOX, ERBB2, TAPBP, ABI1, TAF12, CDK5, EVL, RBMX, RBL1, ACTN2, POLR2A, PTGS2, HTR2C, NEDD4, IKBKG, PLAUR, GPS1, PXN, PIK3CG, JAK2, ACTR1A, ICAM3, POLR1B, SERBP1, CRHR1, ESR1, NDUFA9, VIPR1, HDAC1, UNC119, PDE4D, PHB1, COL4A2, NTRK3, CCNE2, XRCC6, TSPYL2, HDAC2, WIPF1, LCP2, TUBG1, TFB2M, PPM1F, TCP1, RAC1, TAF1, LIMK1, ITGA4, CDC5L, NUP62, FN1, KHDRBS1, ABCD3, SMURF1, SPTB, SNRPD3, CCT4, PPP2R2A, YY1, PRPSAP1, STAM2, AGO3, PSMD10, PAICS, ACTN1, CD93, KEAP1, MPDZ, AKAP12, CALCOCO1, YWHAH, ABI2, LRP2, CAMK2A, PML, LTBP1, TARDBP, RBBP8, CCNL2, TBP, COL5A1, KCNA1, SMARCD3, ALK, UBA2, APP, TRAF1, A2M, MYBL2, FANCG, CDC6, B2M, MAPK3, PELP1, TRIM29, TNFSF13, RACK1, DMD, MX1, CAST, EIF4E, ITGA5, FBN1, GNAI3, YBX1, CCR4, CDK2, UBE2V2, NCOA3, RUVBL2, PRKDC, SNRPF, SERPINB9, STAT1, AR, GTF2E2, PHF21A, YES1, HTT, NEK2, LSM3, RIF1, SOS1, VASP, CDK5RAP3, PARVB, LSM6, DNMT3A, SELPLG, RORA, SNRPD2, H3C6, AURKB, CTNNA1, CSNK2A1, PIK3R1, PSMD13, RAN

Column: pone.0139165.s006.xlsx-Differential_co-expressed_genes-Gene_Symbol
Genes (2159): ARPC1B, PIK3C2G, KRABD4, MS4A1, TNC, SMU1, FBXO38, UBXN2B, CDK5R1, TMEM176B, ARHGAP26, DOP1A, VIL1, MEOX1, PTPRH, MAP4K4, CRYM, AKR1C1, DCTD, KIAA0408, SCN3A, EXOSC1, SLC5A4, NIPAL3, NDOR1, PRCC, TMEM156, SERINC5, RNFT2, BEX3, SLC38A4, SLC35C1, SETBP1, AKAP12, SOS2, PDLIM5, ZBED8, SMS, ICAM5, CHN2, KANSL1L, CTDSP2, CDK12, SNRNP25, HEXA, UNC13B, TFF2, SAYSD1, CPED1, NSA2, SYNGR4, PTGES, ARAF, AKT2, ARFGAP3, EPS8L3, FRY, CDKL2, SEC23A, PLEKHB2, CHRNA5, MRPS10, CSF3, AHNAK2, U2SURP, MECOM, NIPBL, SLC25A44, CTTN, CTSV, TM7SF2, NPTX1, MAPKAPK3, GLYR1, LARP7, MTF2, LRRC2, CROT, DENND1A, C11orf24, FAF2, ACAT2, MAP4K2, PELO, TSPAN7, CLMN, NAA15, PHTF2, DROSHA, NEU1, FAM50B, FA2H, MAP4, ADORA2B, NPAS2, DGKD, PGS1, BICD2, DDHD2, PCDHGA12, UGT2B4, CIZ1, CUX1, HAL, UBR2, TSFM, PDPK1, USP15, HNRNPC, CRIP1, NECAB3, KDM6B, NRN1, ANKHD1, PIK3IP1, GEM, CHST12, CD38, ALDH1A3, FXYD3, ALG8, AGO3, CKB, CRCP, MYO7A, DDAH1, UPF2, NXPE3, LSM1, LEF1, RRP7A, RGS20, GRB10, IRS2, CCL24, DCLRE1C, NACC2, PSMC6, AMACR, RHOBTB3, PRPS1, PXMP4, WDR77, GTF2IRD2B, ABI1, AMY1A, PTPRK, TMEM131L, ITGB8, TICAM1, EDEM3, KLHL7, PANX1, PPY, RPRD1A, NMB, G6PD, COL5A3, TMT1A, TNFRSF4, FUT8, SMOX, ICAM4, ZBTB39, LTB4R, SNX19, HIPK1, GLI3, ABTB2, LMF1, RPL7A, BRAF, OSGEPL1, PRSS12, TUBB2B, BATF3, MAP3K12, ERVMER34-1, R3HDM1, GAL3ST1, SLC67A2, CEP152, DIXDC1, ORC3, DMPK, MICA, CYP27B1, PDE9A, MTMR9, GORASP2, UNC93B1, ATP7B, DCAF13, PPBP, THAP4, MSANTD2, HSPH1, SERPINE1, NADK, SBNO1, NPAS3, RNH1, NPTN, TSLIG3A, CXCL5, CHST7, RETREG2, IREB2, TTC4, STEAP3, ZNF219, TMEM176A, PLA2G5, TNFSF15, CIAPIN1, PBLD, IL22RA1, MVK, DENND4B, TNPO3, RBL2, CTSB, DCTN2, TMEM59L, RBMX, SLC12A9, PRPF3, TMF1, DKK2, CEP70, CAMSAP2, MAPK13, PI4KB, RCAN1, WBP4, KDM6A, TMEM106B, CCZ1B, NDUFS5, TMBIM1, PGD, HIF1A, LPCAT4, SLC27A2, RNF216, TRABD, ADD3, CDH2, FUT6, AGPAT1, RASA4B, GRHL2, KATNA1, DST, BCAR3, SPRR1A, AGFG1, ACTN1, LTK, SCNN1G, EIF4EBP1, CNOT6, SMARCD3, ACOXL, GFRA3, OLAH, SLC4A1AP, CKMT1B, TEFM, AFTPH, DOK3, METRN, SRSF4, GABRE, SEPTIN11, BDKRB2, ZNF302, EXT2, RHOH, FAM53C, PLCB4, HLCS, SHOX2, COA1, SERPINF1, ELOA, HIPK2, MAGI2, RUFY1, SPATA31C2, PAPOLA, CYP2C9, MCTP1, CLEC10A, AP1AR, MUC5AC, ERICH1, COA7, SDAD1, PSMB4, ZNF682, MAOA, RWDD2B, KDM4B, PML, LAMA5, TCEAL1, SULT1A2, NBL1, ADK, CISH, AKR1C4, RCAN2, PRDM12, MAP3K14, RMND5B, GPHN, LY75, PRSS3, WDR82, EPB41, CGA, ARHGAP29, CWC25, LRP5, RHD, URM1, CFAP20, PRPF4, NR3C2, GPSM2, COX16, KYAT3, IFNAR2, MRPS2, RARA, PLA2G10, RHBDL1, TMEM38B, CST6, PLEKHF1, ARMCX5, ELP3, PARVB, PSMD10, DPP4, ORAI2, PBXIP1, ATP6V1B2, AKR7A3, DNAJC6, IL27RA, FHL5, ATP8A2, PTPN11, SEPTIN6, NAA35, MMP19, CHD1, RREB1, PJA1, COQ9, ENAH, ZFP64, MAGEA12, TMEM135, BRD2, FXYD2, CNOT4, NRCAM, F8, PDE4D, B4GALT4, DLL3, CAPN5, OXA1L, CTNND2, TMX4, ARSB, FABP6, CRYGB, PDE8A, GLMN, ESS2, RRAD, CLDN9, IARS2, SLC3A1, RAB27B, NOL12, PLEKHG6, WWC3, NUDT18, MCTS1, CYP1B1, PKNOX1, FAF1, TAF1A, NREP, APOBEC1, MAK16, VPS16, MAGEH1, HMGCS2, GPATCH3, DNAJC12, RMND5A, RNF24, IL33, PRDM16, ENOPH1, KLF12, TMEM80, DAPK1, GPX2, HMG20A, CCL20, CD36, STX18, IL1RN, TAC1, MOK, MTSS2, DCUN1D4, OXSR1, ELF2, TRIM58, SMARCE1, DCP2, TRIL, ACE2, ZNF365, PHACTR1, ERAP2, TDRD7, MAMLD1, RFXAP, ADGRF1, SST, SSB, DAG1, BMAL1, SACK1E, MYO18A, C4BPB, TYRO3, TUBGCP5, SMPD1, RPS6KA4, TMEM45A, GADD45G, NDRG4, ELF5, WNT5B, TF, GIT2, FIG4, C6orf62, CLDN1, INPP5E, KRT16, SPTBN2, RPS2, ARHGEF26, ZNF22, DFFA, ACOT7, TRAF1, STAM, HOXA5, SLC35A3, CD320, C1QTNF3, OCRL, CYB5R3, TRAF3IP2, CDH3, PIM1, MDM2, OMD, AP3B1, NECTIN3, FKBP4, STAU2, PRELID3A, AAMP, IGFBP6, GET1, RNF40, ATP6V1D, SLC13A3, CLEC2D, RFPL1, GALR1, VPS26C, COX4I1, PTPRB, ATP1A2, DNAAF8, CYP4F11, SULT1A4, DMD, ANTKMT, TENM4, TACO1, SLC5A1, PLGLB2, B4GALT6, SATB1, KYNU, GCNT3, BEAN1, HHEX, MAP2, ARID3A, HMCES, DDX21, FSTL4, RBBP6, ALDH7A1, CKS1B, IL3RA, ZNF512B, CLDN10, PABPC4, PPP1R10, TUBA4A, CD180, B4GALT5, TXNRD3, ASB6, TMEM268, RPL5, PCYT1A, PALB2, CALM1, ADRB1, SV2A, ZNF10, SERPINB2, FASTKD1, MCMBP, SLC17A9, MAP7, ANOS1, IFI27, CAMK2G, TJP3, SGSH, ZKSCAN4, TMEM222, SKI, SV2C, CSGALNACT1, TCAF1, FOXN3, CNP, GALNT10, ISG20L2, PCCA, RAP2C, OGFOD1, CYP51A1, ZNF549, BBLN, MYC, AGK, GUK1, OR5V1, PISD, GPD2, PFKP, NUBP1, ANGPT2, ZNF652, GLTP, LRRC41, UBE2D4, PMM1, XPO4, THBS3, SMNDC1, R3HCC1, CENPB, MEGF9, CDC7, HOXD3, SLC13A2, GCNT2, TRAPPC2, FKBP14, PRLH, BMAL2, GABARAPL1, CNIH3, ONECUT2, PTX3, CSNK2A1, ARHGAP12, EDN2, MRAS, SSH1, TSPYL4, LACTB2, PKP1, TRIM24, MSMO1, ABCB6, COL9A1, STAT3, GMDS, C1QTNF1, OLFM4, CRISP2, NUP214, IDE, PODXL2, ADGRB1, CKMT2, CDCP1, URB1, REC8, REEP1, TFF3, DGLUCY, PLA2G1B, TRIM32, BANK1, SIGLEC7, USH1C, POLR2C, HDAC1, CYP2C18, PCDH11X, BCL2L13, CASP3, TPI1, SCTR, AMZ2, ZNF586, CX3CL1, ECHDC3, SERPINA3, BASP1, KRTAP1-3, ST8SIA2, TRADD, APEX2, FOXO3, UVRAG, FTO, TXNRD1, APOL1, LRIG2, MFAP3, ARL2BP, CHP1, PMEPA1, ENTPD4, CAMSAP1, CIAO2B, RYR1, SGSM3, DNAH17, CD63, SPINK5, ENDOD1, CRIM1, BCL2L14, INTS6, ANO1, BMP5, TBC1D13, BAALC, LIF, DOCK4, PALS1, CHIC2, CACNA2D3, KXD1, SGCB, RIPPLY3, BLTP1, URB2, TBC1D9B, MGLL, SORL1, PTPRR, JADE2, PTBP2, EPHA4, FAM216A, MBD1, MIA3, CPT1A, RGL1, GAL, TRIM52, MYO5C, PTN, TH, MYBL1, NFKBIA, EHBP1, SLC16A10, INTS14, MED8, F5, CTH, NRP1, HPCAL1, SCD5, MAPK14, FZD5, NCOA2, FBXO2, SNCG, HDAC2, SFN, IRF3, FAHD2B, MAP2K6, IVD, GALR2, MST1R, TONSL, ARMCX2, NOL3, ADGRG6, NDUFV1, GGT5, IFT38, PRG4, DUSP6, RBM15B, TGDS, NOP14, ZNF165, TP53I3, BTD, TAF9B, SDHD, XRCC5, ETV1, ANXA10, LGSN, PAQR3, SLC43A1, PARP3, COPS4, GPM6A, IFI16, WNT16, ELMO3, ATP2A2, SCCPDH, OASL, CRAT, SURF1, PPP4R3B, BAZ1A, PLCL1, DCXR, SLC16A1, MED13L, TMEM243, AKAP8, ATP6V1B1, KCNJ15, PPFIBP1, UTP20, CHIA, PTEN, ZNF710, MRPS35, PAK6, PTGER2, ARMC9, ZRSR2, CEP350, SCG2, BRD1, NAP1L2, CDC42EP2, LEPROT, BHMT2, MTM1, AVIL, CDIP1, BBS1, CCDC51, AKAP7, HTR2B, ARHGEF16, BDKRB1, AP2B1, ZNF268, TYMP, PIGV, RAG1, ZBTB20, ZER1, UNC119, CLEC5A, TFF1, TSPAN4, RACK1, ID2, FMO5, LTC4S, SLC2A6, FRK, STRADA, BFSP2, ASCL1, STAT4, NAPA, CLEC1A, IGF2BP3, PVR, KL, HGD, ARIH2, TCIM, DCAF4, TSPAN9, EFNA1, PARP8, WNT5A, ARHGAP1, CHST1, KCNQ1, TNFRSF11A, CALML3, MYRF, DTX2, CDR2L, SLC16A7, NINJ1, HOOK1, LRP2BP, PDGFB, ALG9, ERI2, ARL14, PLD1, ZBTB35, ANAPC13, ICAM1, HADHA, NDST4, BPIFA1, CHRNA9, MAGEA2B, TUG1, RPRD2, MBNL2, GAD1, DDX50, STOML1, PPP2R5A, SREK1IP1, SLC47A1, KCNK5, PITPNM1, GLRA1, POMGNT1, EIF4A2, SCRT1, CHD9, SOD2, SCAMP5, USP53, CDR2, NCOR1, BPHL, WDR70, POM121C, GBF1, ZDHHC4, ALDH3A1, PCDHB11, HIRIP3, CEBPG, SLC9A5, CORIN, FTH1, ELF4, IFNGR2, BARX1, DLK1, PTPA, CPE, CNMD, PRH1, C9orf40, NXN, GPN1, ST3GAL5, FHIT, SNRPD3, FUZ, TES, STAP1, MAP2K5, UGDH, DDIT4, CTSA, MC3R, XPA, ZC3H11A, TRAK1, ZNF331, POLR3C, GLDC, JAG1, SLC18A2, IKZF5, KRT4, CDA, MUC13, ANK3, HOXB13, GALE, EIF5, PPP1R26, SF3B3, WDR59, UBE2W, UXS1, EREG, CDH1, INPP4B, PILRB, GPR35, TNKS, AMFR, TTLL7, ETNK1, DCBLD2, POLE, ARHGEF4, OTC, APH1B, LRP8, PAMR1, SRD5A3, PIGT, PPA2, CTBP2, CACNB3, AAMDC, TPO, TGOLN2, MGST2, ZNF84, RAPGEF5, CREB3L2, SEMA5A, APPL2, RBMS3, EIF2AK1, SEMA3E, IL21R, TPP2, RRN3, NDUFC2, FBXO28, GRINA, COL4A4, SLC30A9, NFE2L1, B3GALT5, BCLAF1, VILL, GIN1, PNP, ARHGAP6, RETREG3, BIN3, KLHL41, ATP8B4, ZNF140, RASGRF1, ZNF45, ERO1A, ENO3, MISP, PRICKLE3, FAR2, PRUNE2, STRA6, SPIN2B, MICALL2, DNAAF2, BCL2, NTM, MTREX, THBS4, USP36, VASP, NIPSNAP3B, PTTG2, PIP4K2C, SBNO2, PASK, SUMO4, CBLC, MYH1, HNRNPUL2, TNFRSF10B, HOMER3, CBX7, FNBP1, MRFAP1L1, AZGP1, THAP12, LYRM4, PRPF40A, TMEM164, RHBDD3, APIP, RRAGC, SHH, ABHD4, PGAP4, MCTP2, TANK, FOXD3, HAND1, ADGRB2, BCKDK, SEC23B, EEF1A2, CNTNAP2, BABAM2, ATP4B, RNF44, R3HDM2, CLDN3, TIPARP, PDZD2, PLEK2, RBKS, MYCL, ENGASE, PDZK1IP1, MAN1A1, NEMP1, PSPH, CHMP7, TTLL12, SLC25A21, IARS1, MYH7B, LCN2, LHX5, PHLDA3, S100A12, TCP1, CHL1, TATDN2, SYCP2, NIF3L1, METTL16, SLC5A3, DHX40, FH, OGT, FRAT2, PLN, OLFM1, UNC50, ANPEP, TRIM8, CHST3, CYP2E1, LMNA, CEP76, TEAD1, GATM, TOR4A, STIM1, MED24, SLC35A5, HMGN5, TTN, CREB1, NDUFAF4, TMPRSS3, XYLT1, GAK, MED1, ITGA10, C9, KAT8, AKAP6, KCNK1, NUFIP1, CRYZ, TSPAN31, MARCHF3, MARCKS, WDR55, MATK, NOLC1, HOMER2, MON1B, HGF, SF3A3, GTF3C3, CYP17A1, ZNF263, TLR5, TRMU, ANO10, NCSTN, G0S2, SCN9A, CRNKL1, IFT22, HSPA2, AKT3, ALDOB, ARL4C, ZNF532, PPFIA1, ELK3, KRTAP9-9, ABHD3, RO60, RXRG, NAA40, MAPK6, VAMP3, DIRAS2, SLC25A37, CPLX2, LAMC2, ACADL, ATP2A3, KRT10, DBR1, KRT19, IGFBP5, GNB1L, TLK1, KCNQ3, ARHGDIB, ANKRD40, GAGE12F, ZNF750, SPIB, TLX3, ADCY3, PLS3, ALDH9A1, FGFR4, SMG7, PPM1G, NDUFS8, THSD7A, CCN6, STC1, EWSR1, KLF13, TMOD3, DHX57, TGFB1, ETNPPL, NEIL3, EMC9, STX10, LGALS4, MAGEA1, MYCBP, CASK, PLEC, TNNI2, E4F1, DKK1, RLN2, ARHGEF11, RGS2, CUZD1, B9D2, ARHGEF10L, SMG9, TRIM9, HELZ, GATB, CD248, PTPRM, TAF15, NUCB2, TMPRSS11E, HKDC1, UGT1A8, STXBP1, TAF5, RPL35, INPP5B, CALML4, SLC10A2, SYNJ1, CORO2B, EVC, TSR1, EMC3, SSR4, SYNE2, ENTPD7, INAVA, ACTN4, CTSZ, VKORC1, VEGFC, STYXL1, DGCR8, CERK, PLLP, ETHE1, WFDC2, LRRK1, CRLF1, SPON2, NRTN, ADAM18, ABCC4, ACKR3, TTI2, MATN3, SINHCAF, TMEM186, METTL1, MAGEB3, SNIP1, DHX29, PAWR, UBTD1, SPRY4, TOB2, RRS1, CSPG5, IL32, GAA, MTCH1, AGPAT3, HSD17B2, ELMO1, TSPYL5, CALY, ZNF557, PRSS8, PNPLA3, MYO5A, ZNF14, CPSF4, CEP15, CYP46A1, KLF5, RPS6KA5, SHPK, PDXK, PITPNB, KANK2, CACNG2, ARMCX3, PMAIP1, ADRB2, PRAME, SNX7, ABCF3, NRIP3, HIC2, ARPC1A, TLR2, BRINP1, UBE2I, TRDMT1, FHOD3, VOPP1, PCDH11Y, BAZ2B, MTMR11, UQCRFS1, RHOG, KDR, TESC, ZFP2, ZNF354A, DCAF17, MLLT11, ASPHD1, ZFC3H1, NPC1L1, SCD, MAP3K9, TNFRSF1A, POU4F3, SBF1, DDX28, B3GAT3, HLF, GSR, HSFX2, CALCB, ASIC2, ALDH1A1, BRD3OS, SNRPB2, PTPRE, SMAD1, SMPD3, TKFC, MMP15, MICB, SCN2A, KLK10, PTHLH, NARS2, PPARGC1A, EVL, G3BP1, GDF15, HDDC2, SNX15, TEX261, ABL1, RASAL2, TPRA1, ZNF395, PBRM1, CNOT1, SLC37A4, SRPX2, PRSS1, ALKBH1, NKX2-1, RERGL, SNCA, ZNF468, CCDC198, CREBZF, POLR1C, SIRT1, SPOUT1, ACTL7B, ADAM19, ST6GALNAC2, IL20RA, ZIC1, ATIC, COQ10B, KCNN4, BCKDHA, CCDC88A, HTR2C, SEC24B, BCL7C, GOT2, ODR4, PLIN3, H2AC17, ABCF1, GAPVD1, GC, DCTN5, AQP3, PCLO, SCMH1, NAP1L3, KIF20B, AMPD2, ANKRD49, ITGA6, RNF170, TMEM126B, FN1, REG1B, CD58, H2AC15, STEAP4, RIPK2, KDM5C, EIF4ENIF1, SDHAF1, PDK1, ATP10B, NAPG, RCN3, ICAM3, H2AC11, AMN, AZU1, CYRIA, PPP6R2, SETD6, GATA4, ACAD8, NNMT, STK38L, PMPCA, LLGL2, MAGEF1, FUT3, XPNPEP1, COL4A3, GOLGA2, TSC22D2, PINLYP, FLNC, ATG4A, GSG1, STUM, ZC2HC1A, RPH3AL, BFAR, LAMB3, BLTP2, FAN1, CRKL, BMP6, PITPNC1, TUBG2, PRKAA1, VIP, PTPN3, STARD3, SERPINB6, IFI6, NOP2, KBTBD2, SWAP70, MAML1, MFGE8, COQ6, LAIR2, PROSER1, ITPKC, TM2D3, RPS11, ASH2L, SMIM14, PTPRU, TFG, NHERF2, ZBED4, USP9X, CHUK, EXOC2, DNM1L, DNAJC4, KIAA0232, PCSK1N, ZNF544, CCDC181, PRDM10, DGCR6, NQO1, NUDT9, C11orf71, CYB5B, CALCA, AXIN1, NT5E, LEPR, MPST, ABLIM1, ATF2, TARS2, AOPEP, RANGRF, RAB35, DNMT3B, SPRY2, ZP2, FLT4, SAP25, EVA1B, MSRA, INHBB, COX7A2L, C1GALT1C1, MRPL33, MAST4, PLPPR2, PDK2, SYNGR3, BIK, FAM184A, CCNH, KIF21B, MSN, ARHGEF1, ANKRD12, CD101, SPRR1B, RCBTB2, NF2, SLC4A3, ATP6V0E1, PTGFR, PHF21A, ETNK2, HOXD12, SEPTIN7, ATP5MG, BAG4, ABCG1, DDI2, ABCC3, USP13, NEDD4, HAGH, PCDH8, AHR, RGS3, PPID, CD47, ITGB4, USP25, RSF1, INTS13, NUP62CL, CEP43, LRP4, ATAD3A, TGIF1, SEPTIN10, TRIM5, CDKN2D, PARM1, TSKU, SLC6A3, TMEM132A, RAB4B, KIF3A, CCR10, LRRC42, C4orf46, KLK6, OTUB2, RBM41, DYSF, CNR1, CCT6B, CHORDC1, RPL13, ADCK2, DPH2, DNAJC2, SLC66A3, SMIM7, GSTA4, NUP50, NDUFAB1, OFD1, PEX11B, IL1R2, CREBBP, SUMO3, DPYS, THYN1, FBXL2, NPC1, MGAM, CHST4, MUC4, ODC1, IFT122, RHOF, ZNF384, ENC1, PSMB2, FBXW4, DHDDS, ZNF574, ACSL5, COPB1, RARRES1, MAGEA3, FZD3, ABAT, RINT1, EIF6, GNAS, TNFSF10, CLCF1, SLC35F5, KCTD3, SARS2, E2F3, GCOM1, AMPD1, TYW1, ABCD3, API5, MYOM2, SLCO4A1, TP53I11, PAK3, PGAP6, EEF1G, STK24, GRAP, PADI2, LRRC1, SYNJ2BP, UCP2, HPS4, SHLD2, TPST1, BBS9, TNFSF11, MACIR, ORC4, LCN1, BBIP1, STYK1, DCTN1, SLC75A1, TDP2, MRPL48, OSGIN1, UPK3B, SFPQ, RAB40AL, AHI1, HIBCH, GDF11, HMGB3, ACOX2, GJB1, FADS3, SLC25A11, DENND2D, RXRA, EMID1, ABCG2, STK17A, CD82, ZNF107, MYOF, GREM2, ETFB, CRABP1, EMSY, PRSS2, PRKCQ, TNPO2, MYO1D, MAGED4, NUP88, MRPL28, ERO1B, SLC39A14, FAM162A, BNC2, CBS, PICK1, CLPB, MRTFB, PDE2A, ZNF276, LMO4, MRPS18B, MPG, ZNF133, HSD11B2, CCL21, PTPN22, TPD52L1, RPS28, IL17RB, KCNN2, FNBP4, THNSL2, DZIP3, FGF18, PGBD5, SLC7A5, ABCA12, HDC, IFRD1, FSCN2, SYNC, DSG2, ELAC1, GTF3C2, FERMT1, CDK11A, NUCB1, ZNF318, HOXD1, NOS3, ASXL2, SPG21, CUL2, PPP2R2A, GALNT2, AHCTF1, PPRC1, FBLN5, NAT1, NSUN6, ZFP36L1, LIMCH1, TAF7L, APBB3, CDK18, MALL, AGT, ACO1, GATA3, METTL8, ABITRAM, KIT, DDX19B, TIAL1, AKR1C2, ANAPC1, ABCD4, PSCA, RET, KATNB1, DCLRE1A, ARHGAP35, DDC, DNAJC10, THUMPD1, NOAZFP, NEK9, RNASEH1, MVP, TENM1, ALDH6A1, TMEM41B, RAPGEF2, SLC25A20, CDH19, SAT1, WRN, SLCO1B1, GEMIN4, KIF5B, B3GALT2, SLCO1B3, KLRF1, UCHL1, SLC9A2, GCLM, EXTL3, SH2D3A, PIGQ, SLC66A2, TENT5A, ANO3, FAM50A, ETFDH, GAREM1, SLC4A8, SLC2A1, RABEPK, FGL1, RADX, TCF12, PRSS21, PABPC1, KCNE4, NUP93, SOX9, DCHS1, SVIL, H3-4, RAP1GDS1, ITFG2, CERT1, MGAT1, CSTF2T, KLHL23, ATRN, POC1B, AKR1B10, SUPT7L, KHK, GBA1, ARMCX1, TRIM6-TRIM34, NOL9, PGCKA1, LDOC1, SLC27A3, OPHN1, CLIP2, PCK1, CTSW, UGT1A10, PAFAH1B2, GABRP, FAM111A, P2RX3, SOX5, RBM47, NONO, NAP1L1, B3GNT3, KLF7, TNFAIP8, DOK5, IQCB1, ADH1C, GNG12, PAX5, DUSP3, ID4, PPP2R3A, ITGAV, STS, TBL1X, ITCH, LIMK2, FIP1L1, FLOT2, HMGCS1, HSD17B3, VNN1, BLZF1, TRIM37, HPN, CPSF7, MIEF1, ACSS3, CD28, GRAMD1B, RPRM, LGI1, GRAMD1C, ACP2, RCC1L, ZBTB10, H2AC4, DIRAS3, ZNF33B, CSAG3, ELL, ECH1, CLIP3, LETM1, COBLL1, TACR3, RNF121, SNRPA1, PROM1, ABCB7, LHX2, PABPC3, PLCH1, PRKX, TMSB10, NBN, MRM2, GPR85, CRTAM, PLEKHA1, GNL3, EEF1A1, SIRT3, KCND2, FUS, SCAMP1, BTG3, MLST8, MFHAS1, APOD, CEACAM7, RBM12B, SKP2, GUCY2C, MED22, KIDINS220, CYP3A5, ZIC3, FLRT2, CCL22, RASA4, SMPX, GINS4, CLDN18, PEX5, WDR91, SOCS6, DTX3, IFNG, AREG, ATP6V1G1, BEX4, TMC7, ZNF516, ZNHIT6, TSPAN6, ITGB1, CLNS1A, SLC22A8, CAMLG, ARHGEF40, SMYD3, NRP2, CLN8, ASCC1, AADAC, GPN2, RHCE, CALB1, TRMT13, ATAD5, GAS2L1, APLP2, CYP4F3, WNT11, STAG3, ATP2C2, GTPBP1, PCBD1, PKP4, CCNA1, BLVRB, DUOX2, PNO1, MAGEA9, GNA12, CBLB, MMP17, DCUN1D1, TM4SF5, SH2B1, AQP7, PDZD8, VPS37A, TOX, ZBTB25, DUSP4, USB1, CDK13, PTPN20, RTEL1, GSTM3, BNIP1, PARP11, GAPDH, FBXO7, LRRC23, FAM114A2, ABRAXAS2, PRR14L, IFT57, MXD1, NEK3, DNPH1, KAT6A, LCT, H2AZ2, ILK, DNM2, CDS2, HSD17B14, TSPAN13, NFE2, CDK2AP2, H2AJ, TTC39A, SIL1, ITPKA, KLHL20, CHD7, FAM89B, GAB2, NCK2, TRPS1, TDRD12, SLC6A8, SCT, ADSS2, GPR78, SULT1A1, CDHR2, TNFRSF11B, FKBP10, FUT2, FUT4, ANK2, AKTIP, CARF, AKR1C3, PKIG, KLHDC10, SREBF2, MAN1C1, BBS10, FPGT, OSM, ALDH2, EED, OPTN, C11orf68, ADAM28, C1orf115, PTPMT1, MAGEA6, DAAM1, PIK3R1, PXN, TMSB4X, GUCY2D, CSNK2B, PCM1, GRAMD2B, AASDHPPT, TBX21, CNOT7, SCGB1D1, DRG2, JARID2, TNIP2, GSDME, CPS1, PLA2G7, HOXD11, MEF2B, COMMD3, WDR5B, ALDH1B1, THOC6, PAQR6, BSPRY, MBP, PRDX6, MICAL2, NXT1, OAS1, NHERF1, SLC34A1, INPP5F, TXN, SHANK2, SOD1, C6, GPD1L, LRBA, SEMA6D, PARPBP, RPL31, BAZ1B, ELOVL2, SERPINB8, SLC4A5, COQ8A, VRK3, TBC1D2, ADAT1, LGALS3, NIPSNAP2, ZNF75D, MYO1E, HIKESHI, ADAP1, ZNF571, PEX10, BDH1, CAPN15, SDC1, PYHIN1, TBC1D9, CAMK2N1, RAB26, PSMC2, PRR5, CD99, PARN, NAE1, KIF22, DHRS9, CFAP298, ZCCHC4, VTN, BTF3, GTF2H2, GPR143, FAM13A, SUN2, B3GALNT1, DHX58, MBNL1, SOCS2, G6PC3, RAB27A, TNFAIP2, PPP3CC, TTF1, SELL, RALGAPA1, PON3, DLG3, DENND4A, POLR3E, TMEM165, TRIP10, BBS4, NPC2, SLC6A16, NCLN, ADGRG1, LDAF1, ADIPOQ, PPP1R3D, TCEAL9, PKP2, NOMO1, CYTH3, PAEP, ALG13, CYB5A, GCAT, ECM1, SPATA2, GIPC2, SLC7A11, UQCRC2, LGALSL, DNAJC17, MTMR2, TMPRSS2, MEIS2, GMPR, FOXJ1, ALDH1A2, PLEKHA6, LYRM9, PRKCSH, EEF2, ARHGEF17, KCNMB1, UBE2Z, GLG1, MCPH1, PRKD1, ITIH3, RAPGEF6, TTLL1, TST, DNAJB14, SLCO2A1, ETV2, FAM174B, SLC7A1, OSBPL8, PGAP2, TIAM1, HMGA2
